Paper: PMC11900877
Gene lists read by software from the paper's tables and supplementary files (Rummagene). Names were converted to human gene symbols, whatever the organism studied; row order is not kept.

Column: sciadv.ads5717_sm.pdf-9-Gene_Name
Genes (9): KDM6A DEF6 UTY DGKH SUPT3H MBNL3 CCBE1 LRRN3 ROBO1
